Paper: PMC11383177
Source: Rummagene, which extracts columns of genes from supplementary tables. Genes are given as human symbols even where the study used another organism, and not in the table's order.

Column: jciinsight-9-181836-s137.xlsx-2A-Unnamed_0; jciinsight-9-181836-s137.xlsx-2D-Unnamed_0
Genes (6): SLC4A4, SLC4A7, CA9, CA12, SLC12A2, SLC4A5

Column: jciinsight-9-181836-s137.xlsx-5B-Unnamed_0
Genes (18): MUC8, MUC21, MUC13, MUC7, MUC17, MUC4, MUC1, MUC2, MUC19, MUC20, MUC5B, MUC16, MUC6, MUC5AC, MUC22, MUC12, MUC15, MUC3A

Column: jciinsight-9-181836-s137.xlsx-S3-Unnamed_0
Genes (5): MUC5AC, MUC2, MUC13, MUC3A, MUC5B
